Paper: PMC12874545
Gene lists read by software from the paper's tables and supplementary files (Rummagene). Names were converted to human gene symbols, whatever the organism studied; row order is not kept.

Column: v1.xml-Table_1-Gene
Genes (12): SLC2A1 SLC2A10 SLC2A12 SLC2A13 SLC2A2 SLC2A3 SLC2A4 SLC2A5 SLC2A6 SLC2A7 SLC2A8 SLC2A9

Column: v1.xml-Table_1-Protein
Genes (9): SLC2A1 SLC2A12 SLC2A13 SLC2A2 SLC2A3 SLC2A4 SLC2A5 SLC2A6 SLC2A7
